Paper: PMC9891238
Source: Rummagene, which extracts columns of genes from supplementary tables. Genes are given as human symbols even where the study used another organism, and not in the table's order.

Column: mmc1.docx-1-Nearest_gene
Caption: of this study and detailed descriptions of the patient selection process are presented in **Supplemental Figure 1**  Supplemental Methods
Genes (7): ATXN2, BAG3, CDKN1A, CELSR2, FTO, KLHL3, LPA
